Source: Rummagene, which extracts columns of genes from supplementary tables. Genes are given as human symbols even where the study used another organism, and not in the table's order.

Genes (837): AAK1, ABCD3, ABL1, ABL2, ACAD10, ACADSB, ACIN1, ACLY, ACTB, ACTG1, ACTR2, ACVR1, ACVR1B, ACVR2B, ADK, AFF1, AFF2, AFF3, AFF4, AFG2B, AFG3L2, AGK, AHSA1, AKAP11, AKAP8L, AKT1, ALB, ALDH1A1, ALDH1B1, ALDOA, ALG1, ANAPC1, ANAPC4, ANAPC7, ANP32B, APEX1, ARFGEF1, ARHGDIB, ARHGEF2, ARK2N, ATAD3A, ATF2, ATIC, ATP1A1, ATP2A2, ATP5F1A, ATP5F1B, ATP5F1C, ATP6V1H, ATRX, AURKA, AURKB, AURKC, AZI2, BAG2, BCL11B, BLK, BMP2K, BMPR1A, BMPR2, BRAF, BRD2, BRD4, BRSK1, BRSK2, BTAF1, BTF3, BUB1, C2CD5, CAB39, CABLES1, CABLES2, CAD, CALCOCO2, CALR, CAMK2D, CAMK2G, CAMK4, CAMKK2, CAND1, CANX, CAPN1, CARMIL2, CCAR2, CCDC106, CCNA2, CCNB1, CCNB2, CCNE1, CCNE2, CCNH, CCNI, CCNJ, CCNJL, CCNK, CCNL1, CCNL2, CCNQ, CCNT1, CCNT2, CCT2, CCT3, CCT4, CCT5, CCT6A, CCT7, CCT8, CD3E, CD4, CDC42BPA, CDC45, CDC5L, CDK1, CDK10, CDK11B, CDK12, CDK13, CDK16, CDK17, CDK18, CDK2, CDK5, CDK6, CDK7, CDK8, CDK9, CDKL5, CEPT1, CHD4, CHEK1, CHEK2, CHI3L2, CHUK, CILK1, CISD1, CIT, CLK1, CLK2, CLK3, CLK4, CLTC, CNP, COPB1, COPG2, COQ8A, CORO1A, COXFA4, CPT1A, CPVL, CSK, CSNK1A1, CSNK1D, CSNK1E, CSNK1G1, CSNK2A1, CSNK2A2, CSNK2B, CTCF, CTDSPL2, CTSB, CWC22, CYFIP2, DAP3, DAXX, DCAF7, DCAF8, DCK, DCP1A, DCTPP1, DDB1, DDR1, DDX24, DDX3X, DDX41, DDX5, DEK, DHCR7, DHX15, DHX9, DIAPH1, DNAJA1, DNAJA2, DNM2, DOCK2, DPM1, DYNC1H1, DYNLL1, DYRK1A, DYRK1B, DYRK2, ECH1, EEF1A1, EEF1G, EEF2, EFCAB14, EFTUD2, EIF2AK1, EIF2AK3, EIF2AK4, EIF3A, EIF3C, EIF3E, EIF3F, EIF3I, EIF3J, EIF3L, EIF3M, EIF4A3, EIF5A2, ELAVL1, ELOC, ENO1, EPHA3, EPHB2, EPHB6, EPRS1, ERAP1, ERAP2, ERGIC1, ERH, ERLIN2, ERN1, ESYT2, FADS2, FAM117A, FAM117B, FAM120A, FAM222B, FANCD2, FANCI, FAR1, FASN, FBL, FBRSL1, FBXO22, FDFT1, FECH, FER, FGFR1, FGFR3, FGR, FIBP, FIG4, FLNA, FMNL1, FN3KRP, FYN, GAK, GALK1, GANAB, GAPDH, GART, GATD3, GCDH, GCN1, GDI2, GEMIN4, GLCCI1, GLUD1, GLUL, GNA11, GNAQ, GPI, GRAMD1A, GRK2, GRK3, GSK3A, GSK3B, GSKIP, GTF2I, H1-5, H2AC11, H2BC17, H3C1, H4C1, HACD3, HADHA, HADHB, HASPIN, HAX1, HDAC1, HDAC10, HDAC6, HDGFL2, HDHD3, HERC2, HEXIM1, HINT1, HIPK1, HIPK2, HIPK3, HIRIP3, HLA-B, HLTF, HMGA1, HMGB1, HMGB2, HNRNPA1, HNRNPA2B1, HNRNPC, HNRNPD, HNRNPF, HNRNPH1, HNRNPK, HNRNPM, HNRNPU, HNRNPUL2, HSD17B11, HSD17B12, HSP90AA1, HSP90AB1, HSPA1A, HSPA5, HSPA8, HSPA9, HSPD1, HUWE1, HYOU1, IARS1, IDH2, IDH3B, IGF1R, IGF2R, IKBKB, IKBKE, ILF2, ILK, INCENP, INO80E, INSR, INTS1, INTS3, IPMK, IPO11, IPO5, IPO9, IQGAP2, IRAK1, IRAK4, ISG15, ISOC1, ISOC2, ITK, JAK1, JAK2, JAK3, KAT8, KHDRBS1, KLHL25, KMT2A, KPNB1, KRT1, KRT10, KRT14, KRT16, KRT2, KRT5, KRT6A, KRT9, KSR1, KSR2, LAS1L, LATS1, LATS2, LBR, LCK, LCP1, LDHA, LDHB, LEO1, LGALS3BP, LIMK1, LIMK2, LIMS1, LMNB1, LUC7L, LUC7L2, LYN, MAGED1, MAGED2, MAGOHB, MAIP1, MAP1B, MAP2K1, MAP2K2, MAP2K3, MAP2K4, MAP2K5, MAP2K6, MAP3K1, MAP3K10, MAP3K11, MAP3K12, MAP3K2, MAP3K20, MAP3K21, MAP3K3, MAP3K4, MAP3K5, MAP3K7, MAP3K9, MAP4K1, MAP4K2, MAP4K3, MAP4K4, MAP4K5, MAPK1, MAPK11, MAPK14, MAPK3, MAPK6, MAPK7, MAPK8, MAPK9, MAPKAPK3, MAPKAPK5, MAPT, MARK1, MARK2, MARK3, MARK4, MARS1, MAST1, MAST3, MAST4, MASTL, MCM4, MCM6, MCM7, MDH2, MDN1, MED23, MELK, MERTK, MIF, MINK1, MKNK1, MKNK2, MMS19, MNAT1, MOB1B, MOV10, MRPS10, MRPS11, MRPS16, MRPS17, MRPS2, MRPS22, MRPS23, MRPS25, MRPS27, MRPS31, MRPS34, MRPS35, MRPS9, MSN, MTCH2, MTOR, MTREX, MYH10, MYH9, MYL6, MYO1G, NAGK, NAMPT, NAP1L1, NCAPD3, NCAPG, NCAPG2, NCBP1, NCKAP1L, NDUFA10, NEK1, NEK2, NEK3, NEK5, NEK7, NEK9, NFRKB, NIPSNAP1, NLK, NME2, NME4, NMRAL1, NOLC1, NOMO2, NONO, NOP56, NPEPPS, NPM1, NQO1, NQO2, NTRK1, NUBP2, NUCLEOLIN, NUDC, NUDT14, NUP107, NUP188, NUP205, NUP93, OCIAD2, OSBPL8, OSGEP, OXSR1, P4HB, PAF1, PAK4, PAK6, PARK7, PARP16, PARVG, PCBP1, PCGF3, PCGF5, PCNA, PDCD6, PDE7A, PDGFRB, PDIK1L, PDPK1, PDS5B, PDXK, PFKL, PFKP, PFN1, PGAM5, PGK1, PHB1, PHB2, PHGDH, PHKA2, PHKG2, PIKFYVE, PIM1, PIM2, PIM3, PIP4K2A, PIP4K2C, PKM, PKMYT1, PKN1, PKN2, PKN3, PLK1, PLK4, PNN, PPAN, PPIA, PPIL1, PPP1CA, PPP2CA, PPP4C, PPP4R2, PPP4R3A, PPP6C, PPP6R1, PPP6R3, PRDX1, PRKAA1, PRKAB1, PRKAB2, PRKACA, PRKACB, PRKAG1, PRKAG2, PRKAR1A, PRKCA, PRKCB, PRKCD, PRKCG, PRKCH, PRKCQ, PRKD2, PRKD3, PRKDC, PRKG2, PRKX, PRP4K, PRPF19, PRPF38A, PRPF6, PRPF8, PSMA3, PSMA4, PSMA5, PSMA6, PSMB8, PSMC1, PSMC3, PSMC4, PTBP1, PTCD3, PTGES3, PTK2, PTK2B, PTPRC, RAB1A, RAB4B, RAB7A, RAF1, RALY, RASSF2, RASSF4, RB1, RBBP4, RBM22, RBM39, RBM8A, RCC2, RCN2, RDH11, RFC1, RFC2, RFC3, RFC4, RFC5, RIF1, RING1, RIOK1, RIOK2, RIPK3, RNF169, RNF213, ROCK1, ROCK2, RPL12, RPL17, RPLP0, RPLP2, RPN1, RPS10, RPS11, RPS12, RPS15, RPS15A, RPS19, RPS20, RPS27, RPS27A, RPS3, RPS3A, RPS6, RPS6KA1, RPS6KA2, RPS6KA3, RPS6KA4, RPS6KA5, RPS6KB1, RPS7, RPS9, RPSA, RSU1, RTF1, RUNX1, RUVBL1, RUVBL2, SACK1D, SACK1G, SACK1H, SAP18, SAP30BP, SART3, SBK1, SDHA, SEC61A1, SET, SF3B1, SF3B2, SF3B3, SF3B4, SGK3, SIK2, SIK3, SIN3A, SKIC8, SLC16A1, SLC25A1, SLC25A10, SLC25A11, SLC25A12, SLC25A22, SLC25A3, SLC25A5, SLC25A6, SLC3A2, SLC4A4, SLK, SMARCA5, SMARCC1, SMC2, SMC4, SNRK, SNRNP200, SNRNP40, SNRNP70, SNRPA, SNRPB, SNRPD1, SNRPD2, SNRPD3, SNRPE, SNRPG, SNRPN, SNW1, SOAT1, SON, SPTAN1, SPTBN1, SPTLC1, SQOR, SRC, SRPK2, SRSF1, SRSF2, SRSF3, SRSF6, SRSF7, SRSF8, SSR4, SSRP1, STK10, STK11, STK16, STK17A, STK17B, STK3, STK33, STK35, STK36, STK38, STK38L, STK39, STK4, STRADA, STRADB, STT3A, STT3B, SUCLA2, SUCLG1, SUGP2, SUN2, SUPT16H, SYK, TAF1A, TAF1B, TAF1C, TANK, TAOK1, TAOK2, TAOK3, TAP2, TBCD, TBK1, TBKBP1, TBP, TCP1, TEC, TECR, TELO2, TESK1, TESK2, TEX264, TFRC, TGFBR1, TGFBR2, THAP12, TIMM50, TLE3, TLE5, TM9SF3, TMEM33, TNIK, TNK2, TNPO3, TOE1, TP53RK, TPRKB, TRA2A, TRAP1, TRIM28, TRIP13, TTC14, TTK, TUBA1B, TUBB, TUBG1, TUBGCP2, TUBGCP3, TUFM, TWNK, TXK, TXN, TYK2, U2AF1, U2AF2, UBASH3B, UBR2, UBTF, UCHL5, UCK2, UGGT1, UHMK1, ULK1, ULK3, UNC119, UNC119B, VAC14, VAV1, VCP, VDAC1, VDAC2, VIM, VPS4A, WAPL, WDR1, WDR12, WDR44, WEE1, WRNIP1, XPO1, XPO5, XPOT, XRCC5, XRCC6, YBX1, YES1, YWHAB, YWHAE, YWHAG, YWHAH, YWHAQ, YWHAZ, ZAP70, ZC3H18, ZNF146, ZNG1A
Column: PMIC-26--s006.xlsx-TMT_Pacritinib-gene_name

Genes (854): AAK1, AAR2, ABCD3, ABCE1, ABHD17B, ABL1, ABL2, ACAD10, ACAD11, ACAP1, ACLY, ACTB, ACTG1, ACTR1A, ACTR2, ACVR1, ACVR1B, ACVR2B, ADK, AFF1, AFF2, AFF3, AFF4, AFG3L2, AKAP11, AKT2, ALB, ALDH1B1, ALDOA, ALG1, ALYREF, ANKRD28, ANKRD44, ANKRD54, ANP32A, ANP32B, AP1M1, AP2M1, APOB, AQR, ARFGEF1, ARHGEF2, ARK2N, ATAD3A, ATP1A1, ATP2A2, ATP5F1A, ATP5F1B, ATP5F1C, ATP5PB, ATRX, ATXN10, AURKA, AURKB, AURKC, AZI2, BAG2, BAZ1B, BCL11B, BCLAF1, BLK, BMP2K, BMPR1A, BMPR2, BRAF, BRD2, BRD4, BRSK1, BRSK2, BUB1, C2CD5, CAB39, CABLES2, CACYBP, CAD, CALCOCO2, CALR, CAMK1D, CAMK2D, CAMK2G, CAMK4, CAMKK2, CAND1, CAPN1, CARMIL2, CCAR2, CCDC106, CCNA2, CCNB1, CCNB2, CCNE2, CCNH, CCNJ, CCNJL, CCNK, CCNL1, CCNQ, CCNT1, CCNT2, CCT2, CCT3, CCT5, CCT6A, CCT7, CCT8, CD3E, CD4, CDC16, CDC40, CDC42, CDC42BPA, CDC45, CDC5L, CDC7, CDK1, CDK10, CDK11B, CDK12, CDK13, CDK16, CDK17, CDK18, CDK2, CDK5, CDK6, CDK7, CDK8, CDK9, CDKL5, CHD4, CHEK1, CHEK2, CHI3L2, CHUK, CILK1, CIT, CKS2, CLK1, CLK2, CLK3, CLK4, CLPB, CNP, COPA, COPB1, COPG1, COQ8A, COXFA4, CPT1A, CSK, CSN1S1, CSNK1A1, CSNK1D, CSNK1E, CSNK1G1, CSNK2A1, CSNK2A2, CSNK2B, CTCF, CTDSPL2, CTR9, CTSB, CTSC, CUL4A, CWC22, CYFIP1, DARS1, DCAF7, DCAF8, DCK, DCTN1, DCTPP1, DDB1, DDOST, DDR1, DDX17, DDX24, DDX39A, DDX41, DDX5, DEK, DHCR24, DHCR7, DHRS4, DHX9, DIAPH1, DNAAF5, DNAJA1, DNAJA2, DNAJA3, DNM2, DNTT, DOCK10, DOCK2, DPM1, DSC1, DSP, DYNC1H1, DYNC1I2, DYNLL1, DYRK1A, DYRK1B, DYRK2, ECH1, EEF1A1, EEF1G, EEF2, EFCAB14, EFTUD2, EIF2AK1, EIF2AK2, EIF2AK3, EIF2AK4, EIF3A, EIF3E, EIF3F, EIF3I, EIF3J, EIF3L, EIF4A3, EIF5A, ENO1, EPHA3, EPHB2, EPHB6, EPRS1, ERAP1, ERAP2, ERGIC1, ERH, ERN1, ESYT2, EXOC4, FADS2, FAM117A, FAM117B, FAM120A, FAM222B, FANCD2, FANCI, FAR1, FARSA, FARSB, FASN, FASTKD1, FBL, FDFT1, FECH, FER, FGFR1, FGFR3, FGR, FIBP, FIG4, FMC1, FMNL1, FN3KRP, FRK, FYN, G6PD, GAK, GALK1, GANAB, GAPDH, GATD3, GBF1, GCDH, GCN1, GEMIN4, GLCCI1, GLUD1, GLUL, GMDS, GNA11, GNAQ, GNL1, GRAMD1A, GRK2, GRK3, GSK3A, GSK3B, GSKIP, GSTP1, GTF2I, GTF3C3, H2AC21, H2AZ1, HACD3, HADHA, HADHB, HASPIN, HAX1, HDAC1, HDAC10, HDAC6, HDGFL2, HDHD3, HELLS, HERC2, HEXIM1, HINT1, HIPK1, HIPK2, HIPK3, HIRIP3, HLTF, HMGB1, HNRNPA1, HNRNPA2B1, HNRNPC, HNRNPD, HNRNPF, HNRNPH1, HNRNPM, HNRNPU, HNRNPUL2, HSD17B11, HSP90AA1, HSP90AB1, HSPA1A, HSPA5, HSPA8, HSPA9, HSPD1, HYOU1, IARS1, ICAM2, IDH2, IDH3B, IFI16, IGF1R, IGF2R, IKBKB, IKBKE, ILK, INSR, INTS1, INTS3, INTS4, IPMK, IPO11, IPO4, IPO7, IPO9, IQGAP2, IRAK1, IRAK4, ISG15, ISOC1, ISOC2, ITK, JAK1, JAK2, JAK3, JUP, KAT8, KLHL25, KMT2A, KNL1, KPNB1, KRT1, KRT10, KRT14, KRT16, KRT2, KRT4, KRT5, KRT6B, KRT6C, KRT9, KSR1, KSR2, LACTB2, LAS1L, LATS1, LATS2, LCK, LDHA, LDHB, LGALS3BP, LIMK1, LIMK2, LIMS1, LUC7L2, LYN, MAD2L1, MAGED1, MAGOHB, MAGT1, MAIP1, MAP2K1, MAP2K2, MAP2K3, MAP2K4, MAP2K5, MAP2K6, MAP2K7, MAP3K1, MAP3K10, MAP3K11, MAP3K12, MAP3K2, MAP3K20, MAP3K21, MAP3K3, MAP3K4, MAP3K5, MAP3K7, MAP3K9, MAP4K1, MAP4K2, MAP4K3, MAP4K4, MAP4K5, MAPK1, MAPK11, MAPK14, MAPK3, MAPK6, MAPK7, MAPK8, MAPK9, MAPKAPK3, MAPKAPK5, MARK2, MARK3, MARK4, MARS1, MAST1, MAST3, MAST4, MASTL, MCM3AP, MCM4, MCM6, MCM7, MDN1, MED23, MELK, MERTK, MIF, MINK1, MKNK1, MKNK2, MMS19, MNAT1, MOB1B, MOB2, MOV10, MRPS22, MRPS7, MRPS9, MSN, MTHFD1, MTOR, MTREX, MYBBP1A, MYH9, MYLK, MYO1G, MYO7B, MYO9B, NADSYN1, NAGK, NAMPT, NAP1L1, NAP1L4, NAT10, NCAPD3, NCAPG, NCAPG2, NDUFS2, NEK1, NEK2, NEK3, NEK7, NEK9, NFXL1, NLK, NME2, NME4, NMRAL1, NOLC1, NONO, NOP56, NOP58, NPEPPS, NPM1, NQO1, NQO2, NT5DC2, NTPCR, NTRK1, NUBP2, NUCLEOLIN, NUDT14, NUP107, NUP188, NUP205, NUP210, NUP93, NUP98, OAS2, OSBPL3, OSBPL8, OSGEP, OXSR1, P4HA1, PAF1, PAK4, PAK6, PARP14, PARP16, PARVG, PCGF3, PCGF5, PCID2, PCNA, PDE7A, PDIK1L, PDPK1, PDS5B, PDXK, PFKL, PFKP, PFN1, PGAM5, PGK1, PHB1, PHB2, PHGDH, PHKA2, PHKG2, PIKFYVE, PIM1, PIM2, PIM3, PIP4K2A, PIP4K2B, PIP4K2C, PKMYT1, PKN1, PKN2, PKN3, PLK1, PLK4, PNN, PNPLA6, POLR2B, PPAN, PPIA, PPP1CA, PPP2CA, PPP2R1A, PPP2R5D, PPP4C, PPP4R2, PPP4R3A, PPP4R3B, PPP6C, PPP6R1, PPT1, PRDX1, PRKAA1, PRKAB1, PRKAB2, PRKACA, PRKACB, PRKAG1, PRKAG2, PRKAR1A, PRKAR1B, PRKCA, PRKCB, PRKCD, PRKCG, PRKCH, PRKCQ, PRKD2, PRKD3, PRKDC, PRKG2, PRKX, PRMT5, PRPF19, PRPF31, PRPF40A, PRPF6, PRPF8, PSAT1, PSMA1, PSMA3, PSMA5, PSMB2, PSMC1, PSMC3, PSMC4, PSMC5, PSMD2, PSMD3, PSMD6, PSMD7, PTCD3, PTK2, PTK2B, PTPRC, RAB14, RAB1A, RAB1B, RACK1, RAF1, RALY, RASGRP1, RASSF2, RB1, RBBP7, RBM22, RBM39, RBM8A, RCC2, RCN2, RDH11, RFC1, RFC2, RFC3, RFC4, RFC5, RIF1, RING1, RIOK1, RIOK2, RIPK3, RNF213, ROCK1, ROCK2, RPL17, RPL23, RPL24, RPN1, RPS10, RPS11, RPS12, RPS14, RPS15, RPS15A, RPS17, RPS19, RPS20, RPS23, RPS27A, RPS3, RPS3A, RPS4X, RPS6, RPS6KA1, RPS6KA2, RPS6KA3, RPS6KA4, RPS6KA5, RPS6KB1, RPS7, RPSA, RRP15, RSU1, RTF1, RUNX1, RUVBL1, RUVBL2, S100A8, S100A9, SACK1D, SACK1G, SAP18, SAP30BP, SAR1A, SART3, SBK1, SCAI, SDHA, SEC16A, SEC61A1, SEPTIN6, SF3B1, SF3B2, SF3B3, SGK3, SIK2, SIK3, SKIC8, SKP1, SLC16A1, SLC25A1, SLC25A10, SLC25A11, SLC25A22, SLC25A3, SLC25A5, SLC25A6, SLC3A2, SLC4A4, SLK, SMARCA5, SMARCAD1, SMC2, SMC4, SNRK, SNRNP200, SNRPB, SNRPD2, SNRPD3, SNRPG, SNW1, SON, SPTAN1, SPTLC1, SQOR, SRC, SRFBP1, SRP72, SRPK2, SRSF10, SRSF3, SRSF4, SRSF7, SSR4, SSRP1, STK10, STK11, STK16, STK17A, STK17B, STK3, STK33, STK35, STK38, STK38L, STK39, STK4, STOML2, STRADA, STRADB, STT3B, SUCLA2, SUCLG1, SUGP2, SUPT16H, SURF4, SYK, TAF1A, TAF1B, TAF1C, TANK, TAOK1, TAOK2, TAOK3, TAP2, TASOR, TBC1D15, TBC1D5, TBCD, TBK1, TBKBP1, TCERG1, TCP1, TCP11L1, TEC, TECR, TELO2, TESK1, TESK2, TEX264, TFRC, TGFBR1, TGFBR2, THAP12, THRAP3, TIMM50, TKT, TLE3, TLE5, TM9SF3, TMEM33, TNIK, TNK1, TNK2, TNPO2, TNPO3, TOP2B, TP53RK, TPI1, TPRKB, TRAP1, TRIM28, TRIM33, TRIP13, TRRAP, TSC1, TTC14, TTK, TUBA1B, TUBB, TUBB3, TUBB4A, TUBG1, TUBGCP2, TUBGCP3, TUFM, TXK, TYK2, TYRO3, U2AF1, U2AF2, UBR2, UBR4, UBR5, UBTF, UCHL5, UGGT1, UHMK1, ULK1, ULK3, UNC119B, USP22, VAC14, VAV1, VCP, VDAC1, VIM, WAPL, WASHC5, WDR1, WDR12, WDR44, WDR5, WDR6, WEE1, XAB2, XPO1, XPO5, XPOT, XRCC5, XRCC6, YES1, YWHAB, YWHAE, YWHAG, YWHAH, YWHAQ, YWHAZ, ZAP70, ZNF146, ZNF316, ZNF460, ZNG1A
Column: PMIC-26--s006.xlsx-TMT_Dasatinib-gene_name

Genes (1257): AAAS, AAK1, ABCC1, ABCD1, ABCD3, ABCF2, ABHD17B, ABL1, ABL2, ACACA, ACAD10, ACAD11, ACAD8, ACADM, ACAP1, ACIN1, ACLY, ACOT8, ACP1, ACSF3, ACSL3, ACTL6A, ACTR2, ACVR1, ACVR1B, ACVR2B, ADA, ADCK1, ADCK5, ADK, AFF1, AFF2, AFF3, AFF4, AFG2A, AFG2B, AFG3L2, AGK, AGPAT5, AHCY, AHSA1, AIFM1, AIMP1, AIP, AKAP11, AKAP8L, AKT1, ALB, ALDH18A1, ALDH1A1, ALDH1B1, ALDOA, ALYREF, ANAPC1, ANAPC4, ANAPC7, ANK3, ANKRD28, ANKRD44, ANP32A, ANP32B, ANXA6, AP2M1, AP2S1, AP3B1, AP3D1, APOB, APRT, AQR, ARAF, ARCN1, ARF4, ARFGEF1, ARGLU1, ARHGDIA, ARHGEF2, ARID2, ARK2N, ARL1, ARL6IP4, ATAD3A, ATP1A1, ATP2A2, ATP2A3, ATP5F1A, ATP5F1B, ATP5F1C, ATP5F1D, ATP5MF, ATP5MG, ATP5PD, ATP5PO, ATP6V1H, ATRX, ATXN10, AUP1, AURKA, AURKB, AURKC, AZI2, BAG2, BBS2, BCL11B, BCLAF1, BDH1, BLK, BLMH, BMP2K, BMPR1A, BMPR2, BMS1, BOP1, BRAF, BRD2, BRSK1, BRSK2, BSG, BTAF1, BTF3, BTK, BUB1, BUD13, BUD31, C1QBP, C2CD5, CAB39, CABLES1, CABLES2, CACYBP, CAD, CALCOCO2, CALR, CAMK2D, CAMK2G, CAMK4, CAMKK2, CAND1, CAND2, CANX, CAP1, CAPN1, CAPZA1, CAPZB, CARMIL2, CAT, CBFB, CCAR2, CCDC106, CCDC47, CCNA2, CCNB1, CCNB2, CCNC, CCNE1, CCNE2, CCNH, CCNI, CCNJL, CCNK, CCNL1, CCNQ, CCNT1, CCNT2, CCT2, CCT3, CCT4, CCT5, CCT6A, CCT7, CCT8, CD4, CD5, CDC16, CDC23, CDC27, CDC37, CDC40, CDC42BPA, CDC42BPG, CDC5L, CDC7, CDIPT, CDK1, CDK10, CDK11B, CDK12, CDK13, CDK16, CDK17, CDK18, CDK19, CDK2, CDK5, CDK6, CDK7, CDK8, CDK9, CDKL5, CDS2, CEP192, CFAP20, CFAP97, CFL1, CHCHD3, CHD1, CHD1L, CHD2, CHD4, CHEK1, CHEK2, CHI3L2, CHP1, CHUK, CILK1, CISD1, CIT, CKS2, CLEC11A, CLK1, CLK2, CLK3, CLK4, CLPB, CLPX, CLTC, CNP, COPA, COPB1, COPG1, COPG2, COPS2, COPS6, COQ8A, CORO1A, COX4I1, COXFA4, CPOX, CPT1A, CPVL, CRAMP1, CRNKL1, CRYBG1, CSE1L, CSK, CSNK1A1, CSNK1D, CSNK1E, CSNK1G1, CSNK2A1, CSNK2A2, CSNK2B, CSTA, CTCF, CTDSPL2, CTPS1, CTSB, CTSD, CTSG, CUL4A, CWC22, DAP3, DARS1, DAXX, DAZAP1, DCAF7, DCAF8, DCD, DCK, DCTN1, DCTPP1, DCXR, DDB1, DDOST, DDR1, DDX10, DDX17, DDX24, DDX41, DDX5, DDX54, DEK, DERL1, DHCR24, DHCR7, DHPS, DHRS7, DHX15, DHX30, DHX38, DHX8, DHX9, DIAPH1, DIMT1, DLAT, DNAJA1, DNAJA2, DNAJA3, DNAJB11, DNAJB6, DNAJC10, DNAJC19, DNAJC9, DNM2, DNPEP, DOCK2, DPM1, DSC1, DSG1, DSP, DSTYK, DTWD2, DYNC1H1, DYRK1A, DYRK1B, DYRK2, DYRK3, ECH1, EEF1D, EEF1G, EEF2, EFCAB14, EFTUD2, EIF2AK1, EIF2AK3, EIF2AK4, EIF2S1, EIF2S2, EIF2S3, EIF3A, EIF3B, EIF3D, EIF3E, EIF3F, EIF3H, EIF3I, EIF3J, EIF3K, EIF3L, EIF3M, EIF4A1, EIF4A3, ELAVL1, ELOB, ELOC, ELOVL5, ELP1, ENO1, EPHA1, EPHA3, EPHB2, EPHB6, EPRS1, ERAP1, ERAP2, ERGIC1, ERH, ERLIN1, ERLIN2, ERN1, ERP29, ESYT2, FABP5, FADS2, FAF2, FAM110B, FAM110C, FAM117A, FAM117B, FAM120A, FAM222B, FANCD2, FANCI, FAR1, FARSA, FASN, FASTKD1, FBXO3, FDFT1, FDPS, FECH, FER, FGFR1, FGR, FIBP, FIG4, FLNA, FLNB, FLT1, FLT4, FMNL1, FN3KRP, FRK, FYN, G6PD, GAK, GALK1, GANAB, GAPDH, GART, GBF1, GCAT, GCDH, GCN1, GDI2, GEMIN4, GFPT1, GLCCI1, GLO1, GLUL, GNA11, GNAQ, GNAS, GNB1, GNL1, GNL3, GPI, GRAMD1A, GRK2, GRK3, GRK6, GSK3A, GSK3B, GSKIP, GSTP1, GTF2I, GTF3C3, GTF3C5, GYS1, H4C1, HACD3, HADHA, HADHB, HAGH, HAGHL, HASPIN, HAX1, HDAC1, HDAC10, HDAC6, HDGFL2, HDHD3, HELLS, HEXIM1, HINT1, HIPK1, HIPK2, HIPK3, HIRIP3, HLA-A, HLTF, HMGB2, HNRNPA2B1, HNRNPAB, HNRNPC, HNRNPD, HNRNPF, HNRNPH1, HNRNPH3, HNRNPK, HNRNPL, HNRNPM, HNRNPU, HNRNPUL1, HNRNPUL2, HP1BP3, HSD17B11, HSD17B12, HSP90AA1, HSP90AB1, HSP90B1, HSPA5, HSPA8, HSPA9, HSPD1, HSPE1, HSPH1, HTATSF1, HUWE1, HYOU1, IARS1, ICMT, IDH2, IDH3A, IDH3B, IGF1R, IGF2R, IKBKB, IKBKE, ILF3, ILK, IMMT, INO80E, INSR, INTS1, INTS12, INTS2, INTS4, IPMK, IPO11, IPO4, IPO5, IPO7, IPO9, IQGAP1, IQGAP2, IRAK1, IRAK4, ISG15, ISOC1, ISOC2, ITGA4, ITGAL, ITK, IWS1, JAK1, JAK2, JAK3, JUP, KARS1, KAT8, KHSRP, KIAA0232, KLHL25, KMT2A, KNL1, KPNB1, KRT1, KRT10, KRT13, KRT14, KRT16, KRT2, KRT31, KRT34, KRT5, KRT78, KRT85, KRT9, KSR1, L2HGDH, LARS1, LAS1L, LATS1, LATS2, LBR, LCK, LCP1, LDHA, LDHB, LEO1, LETMD1, LGALS3BP, LGALS9, LIMK1, LIMK2, LIMS1, LMNB1, LMNB2, LPCAT1, LRRC59, LUC7L, LUC7L3, MAD2L1, MADD, MAGED1, MAGED2, MAGT1, MAIP1, MAP2K1, MAP2K2, MAP2K3, MAP2K4, MAP2K5, MAP2K6, MAP3K1, MAP3K10, MAP3K11, MAP3K12, MAP3K2, MAP3K20, MAP3K21, MAP3K3, MAP3K4, MAP3K5, MAP3K7, MAP3K9, MAP4K1, MAP4K2, MAP4K3, MAP4K4, MAP4K5, MAPK1, MAPK11, MAPK14, MAPK3, MAPK6, MAPK7, MAPK8, MAPK9, MAPKAPK3, MAPKAPK5, MARK2, MARK3, MARK4, MARS1, MAST1, MAST3, MAST4, MASTL, MATR3, MBOAT7, MCM2, MCM3, MCM3AP, MCM4, MCM5, MCM6, MCM7, MDH1, MDH2, MDN1, MED23, MELK, MERTK, METTL13, MFAP1, MIF, MINK1, MKNK1, MKNK2, MLH1, MNAT1, MOB2, MOV10, MRPL23, MRPL39, MRPL47, MRPS10, MRPS11, MRPS14, MRPS15, MRPS17, MRPS18B, MRPS2, MRPS21, MRPS22, MRPS23, MRPS24, MRPS25, MRPS26, MRPS27, MRPS28, MRPS31, MRPS34, MRPS35, MRPS6, MRPS7, MRPS9, MSI2, MSN, MTCH2, MTHFD1, MTREX, MYH10, MYH9, MYL6, MYO18A, MYO1G, NACA, NADSYN1, NAGK, NAMPT, NAP1L1, NAP1L4, NCAPD3, NCAPG, NCAPG2, NCBP1, NDUFA13, NDUFS2, NEK1, NEK2, NEK3, NEK5, NEK7, NEK9, NF1, NFRKB, NIPSNAP1, NISCH, NKAPD1, NLK, NME4, NMRAL1, NOLC1, NONO, NOP56, NOP58, NPEPPS, NPM1, NQO1, NQO2, NRDE2, NTPCR, NTRK1, NUBP1, NUCLEOLIN, NUDC, NUDT1, NUDT14, NUMA1, NUP107, NUP133, NUP160, NUP188, NUP205, NUP210, NUP85, NUP93, NUP98, OAS2, OCIAD2, OSBPL3, OSBPL8, OSGEP, OXSR1, P4HA1, P4HB, PAF1, PAG1, PAICS, PAK4, PAK6, PARP1, PARP10, PARP14, PARP16, PARVG, PCBP1, PCBP2, PCCB, PCGF3, PCGF5, PCNA, PDCD6, PDCD6IP, PDE12, PDE6D, PDE7A, PDGFRB, PDHB, PDIA3, PDIA6, PDIK1L, PDS5A, PDS5B, PDXDC1, PDXK, PEX3, PFKL, PFKP, PFN1, PGAM5, PGK1, PHB1, PHB2, PHF5A, PHGDH, PHKA2, PHKG2, PIK3C3, PIK3R4, PIKFYVE, PIM1, PIM2, PIM3, PIP4K2A, PIP4K2B, PIP4K2C, PKM, PKMYT1, PKN1, PKN2, PKN3, PLA2G4D, PLK1, PLK3, PLK4, PNN, PNP, PNPLA6, PNRC1, POLR2B, POLR2H, PPAN, PPIA, PPIG, PPIL1, PPM1G, PPP1CA, PPP2R1A, PPP4C, PPP4R2, PPP4R3A, PPP4R3B, PPP6C, PPP6R1, PPP6R3, PPT1, PRDX1, PRDX3, PRDX6, PRKAA1, PRKAB1, PRKAB2, PRKACA, PRKACB, PRKAG1, PRKAG2, PRKAR1A, PRKAR1B, PRKCA, PRKCB, PRKCD, PRKCG, PRKCH, PRKCQ, PRKCSH, PRKD2, PRKD3, PRKDC, PRKG2, PRKX, PRMT1, PRMT5, PRP4K, PRPF19, PRPF31, PRPF38A, PRPF4, PRPF40A, PRPF6, PRPF8, PRPSAP1, PSMA1, PSMA3, PSMA4, PSMA5, PSMA6, PSMA7, PSMB2, PSMB5, PSMB6, PSMB8, PSMC1, PSMC2, PSMC3, PSMC4, PSMC5, PSMC6, PSMD1, PSMD11, PSMD14, PSMD2, PSMD3, PSME1, PSTPIP1, PTCD3, PTDSS1, PTGES3, PTK2, PTK2B, PTPRC, RAB14, RAB18, RAB1A, RAB2A, RAB5C, RAB6A, RAB7A, RAC2, RACK1, RAD21, RAF1, RALY, RAN, RANBP9, RARS1, RASSF2, RASSF4, RASSF5, RB1, RBBP4, RBBP5, RBBP7, RBFA, RBM39, RBM8A, RCC2, RCN2, RDH11, RFC1, RFC2, RFC3, RFC4, RFC5, RHOF, RHOT1, RHOT2, RING1, RIOK1, RIOK2, RIPK3, RNF169, RNF2, RNF213, RNH1, RNPS1, RO60, ROCK1, ROCK2, RPL11, RPL12, RPL22, RPL23A, RPL24, RPL30, RPL5, RPL7, RPLP2, RPN1, RPN2, RPS11, RPS12, RPS14, RPS15A, RPS16, RPS18, RPS19, RPS20, RPS21, RPS25, RPS27A, RPS28, RPS3, RPS3A, RPS4X, RPS5, RPS6, RPS6KA1, RPS6KA2, RPS6KA3, RPS6KA4, RPS6KA5, RPS6KB1, RPS8, RPS9, RPTOR, RRP15, RSU1, RTF1, RUNX1, RUVBL1, RUVBL2, SACK1D, SACK1G, SACK1H, SAP18, SAP30BP, SART3, SBK1, SCAMP3, SCCPDH, SDF4, SDHA, SEC13, SEC16A, SEC61A1, SEPTIN1, SEPTIN6, SEPTIN7, SEPTIN9, SERPINB12, SETD1A, SF3A1, SF3A3, SF3B1, SF3B2, SF3B3, SF3B5, SF3B6, SFPQ, SFXN1, SFXN3, SGK3, SGPL1, SHCBP1, SHMT2, SIK2, SIK3, SIN3A, SKP1, SLC16A1, SLC1A5, SLC25A1, SLC25A10, SLC25A11, SLC25A12, SLC25A19, SLC25A22, SLC25A3, SLC25A4, SLC25A5, SLC25A6, SLC27A4, SLC2A1, SLC3A2, SLC4A4, SLFN5, SLK, SMARCA4, SMARCA5, SMARCAD1, SMARCB1, SMARCC1, SMARCE1, SMC2, SMC4, SMPD4, SNRK, SNRNP200, SNRNP40, SNRNP70, SNRPA, SNRPA1, SNRPB2, SNRPC, SNRPD1, SNRPD2, SNRPD3, SNRPE, SNRPF, SNU13, SNW1, SOAT1, SON, SORT1, SPCS3, SPOUT1, SPTAN1, SPTBN1, SPTLC1, SPTLC2, SQOR, SRC, SRCAP, SRP14, SRP72, SRP9, SRPK1, SRPK2, SRRM2, SRRT, SRSF1, SRSF10, SRSF2, SRSF3, SRSF4, SRSF5, SRSF6, SRSF7, SRSF9, SSBP1, SSR1, SSR4, SSRP1, STAT1, STING1, STIP1, STK10, STK11, STK16, STK17A, STK17B, STK26, STK3, STK33, STK35, STK36, STK38, STK38L, STK39, STK4, STOML2, STRADA, STRADB, STT3A, STT3B, SUCLA2, SUCLG1, SUCLG2, SUGP2, SUPT16H, SUPT6H, SURF4, SYK, TAF1A, TAF1B, TAF1C, TAF1D, TANK, TAOK1, TAOK2, TAOK3, TAP2, TARDBP, TARS2, TBC1D15, TBCD, TBK1, TBKBP1, TBL1XR1, TCERG1, TCP1, TCP11L1, TEC, TECR, TELO2, TESK1, TESK2, TEX264, TFPT, TFRC, TGFBR1, TGFBR2, THRAP3, TIMM44, TIMM50, TLE3, TLE5, TLN1, TM9SF2, TM9SF3, TMED10, TMED2, TMED5, TMEM126A, TMEM165, TMEM33, TNIK, TNK2, TNPO1, TNPO3, TOE1, TOP2A, TOP2B, TP53RK, TPI1, TPRKB, TRA2A, TRA2B, TRAP1, TRIM28, TRIP13, TRMT10C, TRMT2A, TROAP, TRRAP, TSPYL2, TTC14, TTC27, TTK, TTN, TUBA4A, TUBB, TUBB3, TUBB4A, TUBGCP2, TUBGCP3, TUFM, TWNK, TXK, TXN, TXNRD1, TYK2, TYMS, U2AF1, U2AF2, U2SURP, UBA1, UBAC2, UBASH3B, UBE3A, UBE4A, UBR2, UBR4, UBR5, UBTF, UCHL5, UGGT1, UHMK1, ULK1, ULK3, UNC119, UNC119B, UNC45A, UPF1, UQCRC2, USP11, USP24, USP9X, VAC14, VANGL1, VAT1, VAV1, VCP, VDAC1, VDAC2, VDAC3, VIM, VPS4A, WAPL, WDR1, WDR12, WDR26, WDR44, WDR5, WDR6, WDR77, WEE1, WRNIP1, XAB2, XPO1, XPO5, XPO7, XPOT, XRCC5, XRCC6, YBX1, YBX3, YEATS4, YES1, YME1L1, YWHAB, YWHAE, YWHAG, YWHAH, YWHAQ, YWHAZ, ZAP70, ZDHHC13, ZDHHC18, ZMYM2, ZNF146, ZNF316, ZRANB2, ZW10
Column: PMIC-26--s003.xlsx-Pacritinib_SPD60-gene_name; PMIC-26--s001.xlsx-Pacritinib_SPD60-gene_name

Paper: PMC13816495 (part 1 of 3)
